Paper: PMC8601836
Gene lists read by software from the paper's tables and supplementary files (Rummagene). Names were converted to human gene symbols, whatever the organism studied; row order is not kept.

Column: JO2021-2408637.nxml--Gene_symbol
Caption: TTN was lower in the high DMS group (P < 0.05; Figure 7(d) and **Table 1**  Association of DMS with somatic variantsSPOPTP53TTNCSMD1KMT2DFAT3LRP1BFOXA1SYNE1PTENMUC17CSMD3MUC16OBSCNUSH2AHMCN1ATMSPTA1KMT2CRYR2
Genes (20): ATM CSMD1 CSMD3 FAT3 FOXA1 HMCN1 KMT2C KMT2D LRP1B MUC16 MUC17 OBSCN PTEN RYR2 SPOP SPTA1 SYNE1 TP53 TTN USH2A
